Paper: PMC8553822
Gene lists read by software from the paper's tables and supplementary files (Rummagene). Names were converted to human gene symbols, whatever the organism studied; row order is not kept.

Column: 41541_2021_Article_391.nxml--TLR
Caption: TLRs detect a wide spectrum of microbial components, host-derived ligands (Table **1**)  Subcellular localization and natural ligands of TLRsTLR2/TLR1TLR2TLR2/TLR6TLR3TLR4TLR5TLR7TLR8TLR9TLR10TLR11TLR12TLR13
Genes (8): TLR5, TLR10, TLR7, TLR2, TLR4, TLR8, TLR3, TLR9
